Paper: PMC12400630
Source: Rummagene, which extracts columns of genes from supplementary tables. Genes are given as human symbols even where the study used another organism, and not in the table's order.

Column: 40168_2025_2177_MOESM2_ESM.xlsx-Table_S7-Table_S7_Carbohydrate-active_enzymes_CAZymes_across_different_depth_by_dbCAN_annotation
Genes (16): ACKR2, BAG6, C6orf47, CD80, CENPX, CLIC1, DIO2, ENPP3, GPANK1, MAB21L3, MSH5, NDUFA2, PLEKHM1, PRB3, UBA7, WHR1
